Paper: PMC9632310
Gene lists read by software from the paper's tables and supplementary files (Rummagene). Names were converted to human gene symbols, whatever the organism studied; row order is not kept.

Column: oyac197_suppl_supplementary_table_s3.docx-0-GENE
Caption: (5/28; 18%), PTEN (3/28; 11%), NRAS (1/28; 4%), and PIK3CA (1/28; 4%) (Fig. 1A; **Supplementary Table S3**)  Click here for additional data file
Genes (6): KIT, PTEN, TP53, KRAS, PIK3CA, NRAS
